Paper: PMC5578886
Source: Rummagene, which extracts columns of genes from supplementary tables. Genes are given as human symbols even where the study used another organism, and not in the table's order.

Column: NIHMS863508-supplement-10.docx-0-Gene
Genes (10): AURKA, CCL3L3, CDK6, DLGAP5, HMMR, KIF20A, LY96, PPP1R15A, RUMY1, TCEAL1
